Paper: PMC8814380
Source: Rummagene, which extracts columns of genes from supplementary tables. Genes are given as human symbols even where the study used another organism, and not in the table's order.

Column: mmc3.docx-0-Gene
Caption: Multimedia component 3
Genes (8): BDNF, DRD2, GAPDH, HPRT1, HTT, PNPLA2, POMC, UCP1
